Gene lists read by software from the paper's tables and supplementary files (Rummagene). Names were converted to human gene symbols, whatever the organism studied; row order is not kept.

Genes (9): PLA2G1B, SST, LPAR1, CXCL12, NPY, MYC, KLF4, IL6, CPB1
Column: ol-18-05-5459.nxml--Gene_symbol
Caption: genes ranked by network degree were selected as hub genes and are presented in **Table I**  Functions of the 10 hub genesIL-6MYCSSTCXCL12NPYLPAR1PLA2G1BCPB1PNLIPKLF4

Paper: PMC6781666
